Paper: PMC12022210
Source: Rummagene, which extracts columns of genes from supplementary tables. Genes are given as human symbols even where the study used another organism, and not in the table's order.

Column: 12672_2025_Article_2413.nxml-Table_1-RBPs
Genes (6): QKI, RBM10, KHSRP, RBM4, SRPK2, YBX1
